Source: Rummagene, which extracts columns of genes from supplementary tables. Genes are given as human symbols even where the study used another organism, and not in the table's order.

Genes (12): CCR4 CCR6 CD28 CD4 CD8A CXCR3 IL10 IL17A IL1R1 IL22 IL23R KLRB1
Column: pone.0025038.s004.docx-0-Antigen
Caption: Information for all antibodies used in this study is summarized in **Table S1**  List of anti-human antibodies used in this study.(DOCX)  Click here for additional data file

Paper: PMC3192060
